Paper: PMC8689137
Gene lists read by software from the paper's tables and supplementary files (Rummagene). Names were converted to human gene symbols, whatever the organism studied; row order is not kept.

Column: Table_1.docx-0-Target_gene
Caption: triplicates on a Quantstudio 7 Flex system (ThermoFisher Scientific) using target specific primers ( **Supplementary Table 1**)  Primer sequences used for RT-qPCR analyses  Click here for additional data file
Genes (10): ALKBH5, FTO, IGF2BP2, METTL14, METTL3, PPIA, WTAP, YTHDC1, YTHDF1, YTHDF2

Column: fendo-12-778875.nxml--Gene
Caption: of the covered probes for the writers are different between the two groups ( **Table 5**)  Comparison of mean gene expression of m6A regulators between lean and obese in the Sorbs cohortm6A writersMETTL3METTL14WTAPm6A erasersFTOALKBH5m6A readersYTHDF1YTHDF2YTHDF3YTHDC1IGF2BP2
Genes (10): ALKBH5, FTO, IGF2BP2, METTL14, METTL3, WTAP, YTHDC1, YTHDF1, YTHDF2, YTHDF3
